Paper: PMC8546415
Gene lists read by software from the paper's tables and supplementary files (Rummagene). Names were converted to human gene symbols, whatever the organism studied; row order is not kept.

Column: main.nxml--Variables
Caption: **Table 3**  Correlation matrixCO2liqINTMOBTELGDPgPOPgREGTO
Genes (7): CMTR2, ETV6, INTU, MBD1, REG1A, SGMS1, TDO2

Column: main.nxml--Unnamed_0
Caption: **Table 3**  Correlation matrixCO2liqINTMOBTELGDPgPOPgREGTO
Genes (5): ETV6, INTU, REG1A, SGMS1, TDO2
